Paper: PMC5384144
Gene lists read by software from the paper's tables and supplementary files (Rummagene). Names were converted to human gene symbols, whatever the organism studied; row order is not kept.

Column: 12917_2017_Article_1019.nxml--Gene
Caption: The expression of five immune-related genes, namely CCL8 (MCP2), viperin (RSAD2), CXCL**1**  TaqMan primers, MGB probes and accession numbers of the analyzed immune-related genesCCL8ViperinCXCL10MX1CCL17GAPDHa
Genes (5): CCL17, CCL8, CXCL10, GAPDH, MX1
